Paper: PMC3180920
Gene lists read by software from the paper's tables and supplementary files (Rummagene). Names were converted to human gene symbols, whatever the organism studied; row order is not kept.

Column: v1.xml-Table_1-P2R; v1.xml-Table_2-P2R; v1.xml-Table_3-P2R
Genes (14): P2RX1, P2RX2, P2RX3, P2RX4, P2RX5, P2RX6, P2RX7, P2RY1, P2RY12, P2RY13, P2RY14, P2RY2, P2RY4, P2RY6
